Paper: PMC12279709
Source: Rummagene, which extracts columns of genes from supplementary tables. Genes are given as human symbols even where the study used another organism, and not in the table's order.

Column: fnins-19-1620181.nxml-Table_1-Gene_name
Genes (20): KDM6A, ASB2, JUN, HGF, CD8A, CASP6, FN1, CALB1, EPHA5, CACNB4, NTS, PLAAT3, FRMPD4, DBH, SLC17A6, MEF2C, COL4A1, INPP5F, SMC1A, CCND1

Column: Table_1.xlsx-S1_-_NanoSt_Overlap_Analysis-SOD1_G93A
Genes (255): ADCY9, DNAH1, EPHA7, PHF21A, CA2, SNCB, RYR1, COMT, CACNA1C, PRKCG, PLAAT3, ADRA2A, MARCO, PPARGC1A, PRKCSH, APAF1, TP53, PTDSS2, CACNA1A, DDX23, HAP1, DBH, GABRG2, GGA1, CADPS, DAGLA, DRD1, CHRNA7, LYPLA1, POLR2J, ENTPD2, PARK7, ABAT, PLA2G4C, TOR1A, CAMK2B, DLAT, AP2B1, XK, PPM1L, CTNS, SLC12A5, SORCS3, MAP2, PTPRR, SYT4, CASP6, ATM, BNIP3, DLG4, ARRB2, SLC4A10, GAA, CDKN1A, AP1S1, CALB2, CLN8, NKX6-2, MGMT, IL13RA1, ADCYAP1, MAPK3, HEXB, JUN, CXCR4, PPT1, MUTYH, DDC, HSPB1, ATP8A2, NFKBIA, POLR2K, MSN, PRKN, SLC18A2, CCND1, SLC9A6, BID, BCL2, SORL1, HTRA2, PLEKHO2, GRM8, GSN, PTDSS1, BECN1, SIRT7, TPM1, STAT3, PNKD, CHRNB2, NOTCH4, DGKB, PLA2G6, RAN, GPR37, NPC2, RASGRP1, MAPKAPK2, COL4A1, TH, SRI, CREB1, GSS, LSM2, MEAF6, PPP3CA, LSM7, HDAC7, NTS, TNR, DLG3, MAPK8, EPHA5, STX1A, ATP6V1G2, GABRR1, LMNA, SLC17A6, CAMK2D, TENM2, CDK5, GTF2B, CLDN15, HDAC1, ACTN1, CDC40, NES, GUCY1B1, CERS4, MMP2, PAK1, CAMK4, NRXN1, GRIA1, GAD1, TLR4, GRIN1, SIRT2, COL4A2, PLCB3, PRKCA, HCN1, CACNB4, ATP6V0D1, FRMPD4, U2AF2, PKN1, AKT1, CPT1B, EGFL7, CDK7, POLR2L, TARDBP, CNTN1, USP21, FGF12, GRM2, NTNG1, RYR2, TF, MYH10, EPHA6, PQBP1, CREBBP, PCNA, CALB1, DLGAP1, GRIA2, RET, FGF2, NELL2, GTF2IRD1, NR4A2, ATP6V0E1, RHOA, MYC, UGCG, CNR1, ABL1, ATP6V1E1, ARHGEF10, CNKSR2, AMIGO1, NEFH, FN1, EPHA4, ITPR1, SYT7, SERPINB6, UGT8, TAF10, CHAT, TSPO, SRC, EFNA5, GPRASP1, INPP5F, GRIN2B, CPLX1, MMRN2, APOE, HGF, PTPRN2, NEGR1, OPTN, SCN1A, CDK5R1, STAT1, TAF4B, NOL3, AKT1S1, NGFR, ITGA7, ATG5, XIAP, GRIA3, RYR3, PRKACA, DGKE, APC, CXXC1, CLU, BCHE, BDNF, CRTC2, CDS1, TNFRSF10B, ITPR2, PRKAA2, PSMB9, ADCY8, NTF3, CD8A, C9orf72, NAGLU, PSEN2, EGFR, PALM, ARSA, DRD2, PRKCQ, EGR1, SMN1, SOX9, EPHA3, LAMP1, CLN3, GRN, SLC8A1, CHD4, PPP3CC, HDAC2, TFAM, ATXN7

Column: Table_1.xlsx-S1_-_NanoSt_Overlap_Analysis-Unnamed_3
Genes (210): BNIP3, LIG1, PTGER3, TADA2B, TRIM47, SETDB1, RPL36AL, TMEM64, TNFRSF1A, RPA1, CLSTN1, JAM2, CSK, TUBB3, KDM2B, CKS1B, SYP, PSEN2, TXNRD1, HDAC1, PCNA, PILRA, DOCK1, TARBP2, EPG5, PROS1, PILRB, SMARCA4, BAG4, OPTN, NRP2, GUSB, AGO4, FANCC, COX5B, DUSP7, KDM4D, SERPINF1, BAG3, CHST8, RELN, LGMN, VPS4A, DLG4, KDM5C, SOX9, MAFF, KMT2C, KAT2A, CASP2, RAC1, SESN1, PTMS, JUN, ATR, RPS21, RAD9A, CREM, HSPB1, RAD50, MRE11, COTL1, POLE, HAT1, MCM6, CABLES1, MEF2C, RHOA, HPRT1, MAP2K4, GRIN2B, ADRA2A, EP300, RPS9, RAD51B, PLXDC2, IRAK2, PTX3, TIMP1, PRKCQ, PAK1, KAT2B, RPL28, EIF1, NCOR2, XIAP, BID, GRIA2, TP53, GRM2, MAFB, PPFIA4, ATP6V0E1, APOE, STMN1, ASB2, MBD3, DAB2, PACC1, ATF3, CLIC4, CD47, MTO1, CYP7B1, OSGIN1, NBN, CD83, VCF1, ST3GAL6, BCL2, ATG5, B3GNT5, RIPK1, SLC6A1, ITGAV, LAMP1, SOD2, PIK3R2, FABP5, NRM, MYORG, EZH1, RELB, SLC44A1, BCL2L1, GBA1, ATG3, TPD52, FKBP5, DLG1, IGF2R, EPCAM, MSN, TRPM4, RAB6B, EHMT2, NRGN, DOT1L, IRF2, MAP3K1, GRN, RAB7A, NPTX1, PRKAR2A, GRM3, CASP6, TNFRSF10B, BMI1, CAMK4, ABCC8, LACC1, PEX14, SLC17A6, COA5, NCAPH, CRIP1, RIPK2, NGFR, RAD51C, IFNAR2, SLC2A1, PRKAR2B, MAPK12, SPP1, PRKDC, MDM2, SETD1B, BDNF, SIN3A, BNIP3L, PRDX1, GRIA1, NTHL1, ULK1, HDAC2, PRKACA, AKT2, TMCC3, SUMO1, KDM4C, TET1, S100A10, RALB, TGFBR1, SMC1A, TSPAN18, SUV39H2, PIK3CA, FSCN1, CD8A, CNN2, NLGN1, SUV39H1, GSN, CHEK1, EED, RBFOX3, TLE3, EMP1, BECN1, LMNB1, TP53BP2, DNMT3A, NFE2L2, CASP9, NQO1, LAMP2, H2AX, KDM6A, CDKN1A

Column: Table_1.xlsx-S1_-_NanoSt_Overlap_Analysis-Wt_PONPC
Genes (172): NKX6-2, GUSB, NTS, CUL2, GNB5, SCN2A, GNPTG, GGA1, PTDSS2, POLR2L, KCNB1, MMRN2, STAMBPL1, CRTC2, SIRT1, GABRR1, NFE2L2, SLC4A10, PIK3CA, LSM2, TP53, NOL3, RAPGEF2, C9orf72, HDAC6, GPR37, RYR3, TH, ENTPD2, CASP6, NPC2, ATXN2, SLC12A5, AMIGO1, COL4A2, MMP2, MYD88, DDC, ABL1, ARHGAP44, CACNA1C, CNTF, WFS1, ARHGEF10, COL4A1, NTF3, IPCEF1, FRMPD4, HTRA2, IL13RA1, PLXNC1, MYORG, NOS1, ITPR2, IDE, LCLAT1, MMP24, MGMT, APAF1, CDK5RAP3, GABRA4, GABRB2, PDPK1, PLCB4, SGPL1, FGF2, PLA2G4C, CALB2, CACNA1B, ISLR2, BNIP3, POLR2J, IL10RA, ADCY8, CACNB4, UNC13A, U2AF2, PNKD, APC, MBP, STAT1, IGF1R, GTF2H3, LSM7, BCHE, ARRB2, SNCA, CTNS, SIRT7, TOR1A, CCND1, CERS2, SERPINB6, TNFRSF1A, NFKBIB, EFNB3, LRP1, GRIA3, GRM2, CYCS, DLGAP1, MTA2, CADPS, ATXN7, TSPO, PRKAA2, XBP1, CHAT, AP4S1, ITPR1, HAP1, IKBKB, S100B, HDAC1, PMP22, CHMP2B, GRIN2B, CREBBP, ARSA, ATP2B3, TNR, NR4A2, KEAP1, AP2B1, BCL2, TBP, ATP6V0E1, ACTN1, SORCS3, CHRNB2, CHRNA7, BID, PSEN2, NME5, PRPF3, ATP8A2, PRKN, RASGRP1, GRN, FMR1, APOE, CA2, NF1, CALB1, GSK3B, AKT2, CDC40, PLA2G6, ADCYAP1, CPT1B, SLC8A1, TRPV1, CACNA1D, MAPKAPK2, DRD1, VEGFA, TAF4, NPC1, TLR4, PRKCQ, RAB3C, NMB, ITGA7, FAS, UGT8, CYP4X1, GAL3ST1, CACNB2, CAMK2B, PPP3CC, HYCC1, PSMB9

Column: Table_1.xlsx-S1_-_NanoSt_Overlap_Analysis-Unnamed_6
Genes (138): PILRB, NFKBIE, MDC1, TMCC3, SUV39H1, EZH2, PTEN, CHST8, FKBP5, ITGB5, RNF8, DAB2, GCLC, TNFRSF10B, KDM5C, KDM1B, LRRC3, DOCK1, VAMP7, HELLS, AMBRA1, KMT2C, RIPK2, ITGAV, CHN2, NCAPH, SOCS3, SLC2A1, LACC1, MCM2, BRD2, ERCC2, RTN4RL1, HDAC4, WDR5, POLE, AMIGO2, MBD3, SOD2, BDNF, CTSS, IKBKG, RAD9A, KIT, EPCAM, GRIN2A, ASB2, TMEM64, PIK3R1, CYP7B1, ARHGAP24, IL1RAP, ITGA6, TBC1D4, KDM6A, BAG3, CCNG2, ATF3, CNTNAP2, BAD, GADD45A, PROS1, MFGE8, FBLN5, SETD7, FEN1, SHANK3, IRAK2, MOBP, EZH1, VIM, BMI1, ADRA2A, EPG5, BRAF, RPS10, ATG14, OSGIN1, CABLES1, MAPK14, RIPK1, COA5, PLXDC2, BIK, PLEKHM1, ATM, SOX9, PCNA, ST3GAL6, DAPK1, KMT2A, MAP3K1, JARID2, BRD3, RAD51B, TARBP2, PRKCE, NQO1, PTTG1, SLC44A1, NTHL1, OGG1, MYORG, SYP, CDK20, PMS2, RELB, SLC6A1, CHEK1, DOT1L, ST8SIA6, CRIP1, BAK1, MAVS, RALA, ATG9A, CASP9, ATR, MEF2C, MCM6, PTX3, TIMP1, KDM3A, JAM2, TGFBR1, H2AX, GRM3, CALCOCO2, UNG, FYN, BCL2L11, EEF2K, SMC1A, SETDB1, CAMK4, GBA1, NRGN, TSPAN18

Column: Table_1.xlsx-S1_-_NanoSt_Overlap_Analysis-SOD1_G93A_Wt_PONPC
Genes (176): PLA2G4C, NCAPH, CHRNA7, GRIN2B, FGF2, CPT1B, POLR2L, TMCC3, EPG5, AP2B1, ATF3, RASGRP1, MMRN2, BCHE, TH, PCNA, NRGN, CABLES1, LSM7, ABL1, PRKCQ, ITPR2, CAMK2B, CADPS, CHRNB2, ACTN1, SLC8A1, KDM6A, CHEK1, CALB2, BDNF, CHAT, POLR2J, LSM2, SIRT7, PRKN, MYORG, CA2, HAP1, ADRA2A, TSPO, ADCYAP1, CDC40, TP53, CRIP1, DLGAP1, TOR1A, ADCY8, CAMK4, SLC4A10, TARBP2, CACNB4, PILRB, TLR4, C9orf72, SLC6A1, DRD1, GRM3, AKT2, ARHGEF10, UGT8, PSMB9, GRIA3, PSEN2, GRN, BCL2, NR4A2, TGFBR1, SLC2A1, TNFRSF1A, CALB1, BMI1, KDM5C, SETDB1, ATP6V0E1, CASP6, PRKAA2, CASP9, LACC1, APOE, ASB2, RELB, DOCK1, CACNA1C, HTRA2, COA5, PLA2G6, NKX6-2, NQO1, MMP2, CCND1, SYP, EZH1, OSGIN1, SMC1A, FRMPD4, PIK3CA, GUSB, GRM2, NFE2L2, TNR, U2AF2, IRAK2, TSPAN18, NTHL1, ITGAV, PNKD, SERPINB6, PROS1, CHST8, APC, RIPK2, ATP8A2, BID, MAP3K1, GPR37, SOD2, GABRR1, CRTC2, STAT1, COL4A2, AMIGO1, SOX9, DAB2, ATXN7, RAD51B, DOT1L, SUV39H1, PTDSS2, CTNS, NTS, MAPKAPK2, ITGA7, CYP7B1, GBA1, JAM2, NPC2, HDAC1, CREBBP, NTF3, SLC44A1, EPCAM, SORCS3, DDC, ST3GAL6, BNIP3, APAF1, RYR3, RAD9A, MCM6, MGMT, TIMP1, MEF2C, GGA1, SLC12A5, NOL3, RIPK1, POLE, MBD3, TNFRSF10B, KMT2C, PPP3CC, H2AX, TMEM64, PTX3, ATR, ITPR1, ATM, BAG3, ARRB2, ENTPD2, COL4A1, FKBP5, IL13RA1, PLXDC2, ARSA

Column: Table_1.xlsx-S3_-_PC-OxPL-VecTab_normal-Gene_name
Genes (83): EZH1, TIMP1, PRKCQ, CASP9, SUV39H1, ASB2, GAD1, IKBKB, RASGRP1, ITGAV, MRE11, SORL1, PPFIA4, ULK1, CASP6, DOT1L, PTGER3, TADA2B, NQO1, SPP1, RYR1, LACC1, PNKD, TRIM47, NAGLU, LMNB1, NCAPH, MAPK12, PSEN2, EMP1, CRTC2, MSN, VCF1, ARHGEF10, SETD1B, TPD52, ADCYAP1, GBA1, GRM2, PTPRR, IGF2R, PRKAA2, TP53BP2, CAMK4, SOX9, TF, PPP3CA, CHEK1, TNFRSF10B, CTSS, APOE, NLGN1, SLC2A1, AKT2, TNFRSF1A, CACNB4, NTF3, HSPB1, PILRA, SERPINF1, AMIGO1, PTX3, CHRNA7, DLG1, KDM6A, BDNF, MUTYH, BECN1, CDKN1A, PLXDC2, BID, PACC1, APAF1, RIPK2, BCL2, IRAK4, BMI1, NRM, PRKDC, CREM, GABRG2, FGF2, CHST8
